Gene lists read by software from the paper's tables and supplementary files (Rummagene). Names were converted to human gene symbols, whatever the organism studied; row order is not kept.

Genes (11): PDCD1, KRT86, TOP2A, AARD, ADAM8, ASB2, DAPL1, XCL1, CCL3, CD28, CD8A
Column: mmc6.xlsx-Table_S5-Gene_signatures-Unnamed_1

Genes (11): ACADVL, ANXA1, MKI67, CD7, CD40LG, CCR7, GZMB, TNFRSF9, BIRC3, LAG3, CD8B
Column: mmc6.xlsx-Table_S5-Gene_signatures-Unnamed_2

Genes (13): TNFRSF4, CCL4, CCL5, HAVCR2, RGS16, ANXA2, STMN1, GALNT2, ACKR3, NRN1, JUNB, GZMA, ALPL
Column: mmc6.xlsx-Table_S5-Gene_signatures-Unnamed_3

Genes (12): CD74, DUT, KLRG1, SELL, CTSW, ANTXR2, CCL3, GZMK, ANXA4, KLF2, TNFRSF9, ADAM7
Column: mmc6.xlsx-Table_S5-Gene_signatures-Unnamed_4

Genes (12): CCL5, TIGIT, ARL4C, BTG1, RGS16, ACP5, ISG15, CD74, GGT1, ATP5IF1, PRF1, ADCY6
Column: mmc6.xlsx-Table_S5-Gene_signatures-Unnamed_5

Genes (9): ADGRG1, CTLA4, MT1A, CXCR3, DAPL1, BATF3, CD244, ATR, LEF1
Column: mmc6.xlsx-Table_S5-Gene_signatures-Unnamed_6

Genes (11): BHLHE40, CCL4, KIR3DL1, BAALC, KLRG1, CSF2RB, TNFRSF4, LAYN, LTB, CD160, AFP
Column: mmc6.xlsx-Table_S5-Gene_signatures-Unnamed_7

Genes (11): AHR, RPL12, BTLA, BIRC5, GZMB, ICOS, CRTAM, TIGIT, ENTPD1, BASP1, CXCR3
Column: mmc6.xlsx-Table_S5-Gene_signatures-Unnamed_8

Genes (12): CXCR4, ALCAM, PDCD1, RPLP1, ITGB7, BRCA1, SDC4, BCL6, CTLA4, CCL4, KLRC1, CD27
Column: mmc6.xlsx-Table_S5-Gene_signatures-Unnamed_9

Genes (11): C3, RPL36A, XCL1, ANXA2, GZMK, BUB1, NFKBIA, ALOXE3, ENTPD1, PRF1, AHI1
Column: mmc6.xlsx-Table_S5-Gene_signatures-Unnamed_10

Genes (11): IKZF2, LIMD2, ITGAE, ANXA3, CASP3, ZBED2, TNFRSF4, CD160, CD69, IFIT3, CCR7
Column: mmc6.xlsx-Table_S5-Gene_signatures-Unnamed_11

Genes (9): CCR9, LAG3, AOPEP, IFNG, ID2, EEF1B2, BCL2A1, ZFP36L2, CBX1
Column: mmc6.xlsx-Table_S5-Gene_signatures-Unnamed_12

Genes (8): CCR2, CSF1, SAMSN1, APOBEC2, RPS17, CD83, CD248, CD27
Column: mmc6.xlsx-Table_S5-Gene_signatures-Unnamed_13

Genes (9): IRF7, RGS10, FAM13A, CXCR6, RGS2, ART1, IRF8, ALOX5AP, CD244
Column: mmc6.xlsx-Table_S5-Gene_signatures-Unnamed_14

Genes (8): CD99, DOCK9, TOX, LTB, ATP5IF1, SLA2, RPS26, RGCC
Column: mmc6.xlsx-Table_S5-Gene_signatures-Unnamed_15

Genes (9): CD200, ATP5MF, BHLHE40, ZBP1, DUSP9, MTSS1, OPN3, EZH2, BCL2
Column: mmc6.xlsx-Table_S5-Gene_signatures-Unnamed_16

Genes (9): F2RL3, EOMES, SOCS2, JAML, RTP4, AUH, SATB1, GADD45B, STMN1
Column: mmc6.xlsx-Table_S5-Gene_signatures-Unnamed_17

Genes (8): TNFRSF10A, ESRRB, RPS27L, HOPX, GZMA, EVL, BAAT, KIR2DL4
Column: mmc6.xlsx-Table_S5-Gene_signatures-Unnamed_18

Genes (7): GZMB, EVL, PLXNA4, LITAF, BCL2L11, CXCR6, RGCC
Column: mmc6.xlsx-Table_S5-Gene_signatures-Unnamed_19

Genes (8): BCL3, TCF7, IFITM3, FAS, NRGN, TXN, HPCAL1, SQLE
Column: mmc6.xlsx-Table_S5-Gene_signatures-Unnamed_20

Genes (7): FGF2, BLK, IGFBP4, IFNG, HAVCR2, NELL2, KLRK1
Column: mmc6.xlsx-Table_S5-Gene_signatures-Unnamed_21

Genes (8): GOLIM4, BHLHE40, CLEC2D, RPL26, HILPDA, FUT4, IRF4, BTK
Column: mmc6.xlsx-Table_S5-Gene_signatures-Unnamed_22

Genes (8): GZMK, ACP5, PLPP1, CANX, ISG20, NR4A2, RPS28, FAM162A
Column: mmc6.xlsx-Table_S5-Gene_signatures-Unnamed_23

Genes (6): ACTN1, ITGAX, HAND1, CCDC28B, TNFSF8, ATP8B4
Column: mmc6.xlsx-Table_S5-Gene_signatures-Unnamed_24

Genes (8): HESX1, CCDC93, MRPS6, IL7R, CASP3, GATA3, KLRG1, CCR9
Column: mmc6.xlsx-Table_S5-Gene_signatures-Unnamed_25

Genes (8): RHOH, IER3, SERPINA3, CCR2, CCR6, LAG3, SYTL3, SMC4
Column: mmc6.xlsx-Table_S5-Gene_signatures-Unnamed_26

Genes (7): S1PR1, SYTL2, LGALS1, FOXP1, CCRL2, IL2RB, SDF4
Column: mmc6.xlsx-Table_S5-Gene_signatures-Unnamed_27

Genes (7): PGLYRP1, RAMP1, IL7R, LGALS3, CD9, TNFRSF9, CD22
Column: mmc6.xlsx-Table_S5-Gene_signatures-Unnamed_28

Genes (7): CD244, RAPGEF6, NR4A1, RGS2, NAP1L1, IRF4, LITAF
Column: mmc6.xlsx-Table_S5-Gene_signatures-Unnamed_29

Genes (7): GPR65, ENTREP3, LMNB1, CELA1, EVL, CENPA, IRF8
Column: mmc6.xlsx-Table_S5-Gene_signatures-Unnamed_30

Genes (8): COX17, JARID2, GRAMD2B, CELF4, LSP1, PRDX6, CD7, TNFSF11
Column: mmc6.xlsx-Table_S5-Gene_signatures-Unnamed_31

Genes (8): IRF8, CEP250, ID2, LXN, KAT6A, IL7R, DUSP4, EMB
Column: mmc6.xlsx-Table_S5-Gene_signatures-Unnamed_32

Genes (6): KLF4, CFH, RILPL2, LYN, PLEK, CD63
Column: mmc6.xlsx-Table_S5-Gene_signatures-Unnamed_33

Genes (7): CFHR2, MPEG1, BCL2A1, ENTREP3, LDHA, RALA, NRGN
Column: mmc6.xlsx-Table_S5-Gene_signatures-Unnamed_34

Genes (7): LDHB, NAP1L4, CISH, ITM2A, IFNAR2, SH2D2A, NRP1
Column: mmc6.xlsx-Table_S5-Gene_signatures-Unnamed_35

Genes (7): LDHC, CKMT1B, GBP2, RGS10, AKAP5, PDCD1, CTLA4
Column: mmc6.xlsx-Table_S5-Gene_signatures-Unnamed_36

Genes (7): PRDX4, PDE3B, SIDT1, HSP90B1, CNMD, CLIC4, MPC1
Column: mmc6.xlsx-Table_S5-Gene_signatures-Unnamed_38

Genes (6): RHD, LTA, PLAAT4, LPIN1, MMD, COCH
Column: mmc6.xlsx-Table_S5-Gene_signatures-Unnamed_39

Genes (7): LY6S, IRGM, CORO2B, ID3, S100A10, IL2RB, CDK6
Column: mmc6.xlsx-Table_S5-Gene_signatures-Unnamed_40

Genes (7): CRYZ, CD96, S100A4, SELL, LY6E, PYHIN1, IFNG
Column: mmc6.xlsx-Table_S5-Gene_signatures-Unnamed_41

Genes (6): S100A8, LEF1, VGLL4, MAP3K8, SLC2A8, CSF1
Column: mmc6.xlsx-Table_S5-Gene_signatures-Unnamed_42

Genes (6): CARS1, ARL4C, CST7, CSRP1, MAPK12, SIVA1
Column: mmc6.xlsx-Table_S5-Gene_signatures-Unnamed_43

Genes (6): SERPINB6, CTSE, MCM3AP, MMD, SNX10, SEC14L1
Column: mmc6.xlsx-Table_S5-Gene_signatures-Unnamed_44

Genes (7): CUBN, GZMB, RPS17, SNX3, MCOLN2, ITGA1, TCF7
Column: mmc6.xlsx-Table_S5-Gene_signatures-Unnamed_45

Genes (7): MYC, CXCR2, SQLE, UHRF2, NR4A2, PDLIM1, CMIP
Column: mmc6.xlsx-Table_S5-Gene_signatures-Unnamed_46

Genes (6): ZYX, ETV1, CXCR5, NANOG, SUZ12, ZFP36L1
Column: mmc6.xlsx-Table_S5-Gene_signatures-Unnamed_47

Genes (6): TK1, ASB2, NCOR2, REL, CYTH3, RBPJ
Column: mmc6.xlsx-Table_S5-Gene_signatures-Unnamed_48

Genes (6): CST3, DDIT4, NR0B1, VPS45, HMGB1, CD3D
Column: mmc6.xlsx-Table_S5-Gene_signatures-Unnamed_49

Genes (6): KLRC1, CSGALNACT1, NR1D2, DHRS7B, TGIF1, S100A4
Column: mmc6.xlsx-Table_S5-Gene_signatures-Unnamed_50

Genes (5): ASS1, P2RY14, VAMP8, DLG3, PRDX6
Column: mmc6.xlsx-Table_S5-Gene_signatures-Unnamed_51

Genes (6): IMPDH2, KLRK1, TPI1, PTPN22, PAX6, DOCK7
Column: mmc6.xlsx-Table_S5-Gene_signatures-Unnamed_52

Genes (6): DPP7, USP11, MARCKSL1, PCGF2, BCL2A1, IGSF10
Column: mmc6.xlsx-Table_S5-Gene_signatures-Unnamed_53

Genes (6): PLEKHA5, CREBZF, RAN, EEA1, ITGA4, SLA
Column: mmc6.xlsx-Table_S5-Gene_signatures-Unnamed_54

Genes (5): NRP1, PODXL, CD48, EFNB3, ODC1
Column: mmc6.xlsx-Table_S5-Gene_signatures-Unnamed_55

Genes (5): EGR2, POU5F1, ITGB2, TGFB1, VIM
Column: mmc6.xlsx-Table_S5-Gene_signatures-Unnamed_56

Genes (5): ELK1, POU6F1, TNFRSF18, IL33R, GPR65
Column: mmc6.xlsx-Table_S5-Gene_signatures-Unnamed_57

Genes (5): REST, LAT2, CALR, S100A6, EOMES
Column: mmc6.xlsx-Table_S5-Gene_signatures-Unnamed_59

Genes (5): PRDM1, ERCC5, RNF138, HNRNPA1, KDM2B
Column: mmc6.xlsx-Table_S5-Gene_signatures-Unnamed_61

Genes (5): ETV1, CDKN2A, RORA, ITGB1, RRAS
Column: mmc6.xlsx-Table_S5-Gene_signatures-Unnamed_62

Genes (5): ANXA1, HMGN2, SALL4, NRP1, FAM171A1
Column: mmc6.xlsx-Table_S5-Gene_signatures-Unnamed_63

Genes (5): ID2, SATB1, FABP5, SLX9, CAPG
Column: mmc6.xlsx-Table_S5-Gene_signatures-Unnamed_64

Genes (5): SETBP1, PGK1, IFRD1, TBX21, FASLG
Column: mmc6.xlsx-Table_S5-Gene_signatures-Unnamed_65

Genes (5): CYCS, SMARCAD1, S1PR5, FLT3, TUSC3
Column: mmc6.xlsx-Table_S5-Gene_signatures-Unnamed_68

Genes (5): PRF1, SOX2, FSTL1, POLD4, SLC16A11
Column: mmc6.xlsx-Table_S5-Gene_signatures-Unnamed_69

Paper: PMC11604525
